Paper: PMC6330090
Gene lists read by software from the paper's tables and supplementary files (Rummagene). Names were converted to human gene symbols, whatever the organism studied; row order is not kept.

Column: 41380_2018_224_MOESM1_ESM.docx-2-Gene
Caption: identified in this data set and reportedly pathogenic variants described in the literature (see **Supplementary data**)  Supplementary Material
Genes (7): APP, MAPT, VCP, PSEN2, PSEN1, GRN, FUS

Column: 41380_2018_224_MOESM1_ESM.docx-3-Gene
Caption: identified in this data set and reportedly pathogenic variants described in the literature (see **Supplementary data**)  Supplementary Material
Genes (7): PSEN1, GRN, NOTCH3, VCP, PSEN2, MAPT, CSF1R
